Paper: PMC7212549
Gene lists read by software from the paper's tables and supplementary files (Rummagene). Names were converted to human gene symbols, whatever the organism studied; row order is not kept.

Column: v1.xml-TABLE_3-Best_human_ortholog
Genes (19): ABCC4 ACE ATP11B ATP5IF1 CD63 CLEC9A CSRP3 EPHX1 ITGA4 KEL LDB3 LIPT1 PDXK SCD SLC2A8 SLC36A4 SLCO2A1 SV2A THRSP

Column: v1.xml-TABLE_4-Best_human_ortholog
Genes (7): APOD ELOVL1 ELOVL4 ELOVL7 LIPM LPL SCD

Column: v1.xml-TABLE_5-Best_human_ortholog
Genes (15): ACSS3 CAT CHDH COX7A1 CRAT CYP4V2 ELOVL1 ELOVL4 ELOVL7 FAR1 FAR2 GSTO1 QSOX2 SCD TBXAS1

Column: v1.xml-TABLE_6-Best_human_ortholog
Genes (7): CSRP3 LDB3 MYH1 SPEG TEKT2 TEKT4 TTN
